Gene lists read by software from the paper's tables and supplementary files (Rummagene). Names were converted to human gene symbols, whatever the organism studied; row order is not kept.

Genes (10): ARHGEF16 ARHGEF35 ARHGEF5 ARHGEF37 FGD4 MCF2L GAPDH ARHGEF38 LRP8 VAV3
Column: 44321_2025_260_MOESM4_ESM.xls-Table_EV4-Table_EV4_The_primers_of_list_were_used_to_measure_the_mRNA_levels_of_GEFs_LRP8_and_GAPDH_in_MDA-MB-231_cells_by_qRT-PCR_assay

Paper: PMC12339728
